Gene lists read by software from the paper's tables and supplementary files (Rummagene). Names were converted to human gene symbols, whatever the organism studied; row order is not kept.

Genes (10): F3 F8 F10 F12 F2 F9 F11 F5 ATP5PF F7
Column: TMYC_14_2175500.nxml--Isolate
Caption: generated in this study were submitted to the GenBank database under accession numbers MH165214–MH165228 (**Table 1**)  Molecular identification of endophytic fungi isolated from F. caricaF1F2F3F4F5F6F7F8F9F10F11F12F13F14F15

Paper: PMC10161954
